Paper: PMC7762822
Gene lists read by software from the paper's tables and supplementary files (Rummagene). Names were converted to human gene symbols, whatever the organism studied; row order is not kept.

Column: mmc2.xlsx-Sheet1-GeneName
Caption: analysis and uncovered signatures of positive selection in several protein-coding regions across its genome (**Table S2**)  Table S2. List of Genes under Selective Pressure in Homotherium, Found Using the One-Ratio and Free-Ratio Models, Related to Figure 2 and STAR MethodsThe Homotherium lineage was specified as foreground, while the background contained the species P. leo, P. pardus, P. onca, P. tigris, P.uncia, N.nebulosa, A.jubatus, L.pardus, F.catus, H.hyaena, and C.crocuta
Genes (184): ACER1 AGBL5 AGPAT1 AK3 APOOL ARFGAP3 ARSJ ATOX1 ATP5PF B3GALNT2 BCL2L2 BCL7B CALN1 CAPNS2 CAVIN2 CCDC167 CCR8 CDC42EP3 CEBPG CFAP276 CHCHD4 CHPT1 CLIC1 CLPS CPEB1 CRYBB2 CST7 CXCL8 CXCL9 CYB5R1 CYP8B1 DBR1 DCAF6 DCTPP1 DEFB105A DEFB130A DESI1 DHDH DHX9 DNAAF6 DOK5 DPH3 DYDC1 DYNLT1 DYRK1A ECSCR EDC4 EGLN3 ERI2 F2 F5 F9 FAM13A FAM216B FAM241A FAM91A1 FANCE FANCM FCAMR FGF1 FRRS1L FSAF1 GCM1 GCSAM GMPR GOLT1A GPR158 GPRC5A HAUS8 HCLS1 HMGB2 HMGB4 HNRNPA1 HNRNPDL HOMEZ HOXD8 IL36G IMMP2L INIP IPO13 IQCF5 ISCU ITPA KCNK1 KCTD6 KMT2E KRAS LAGE3 LAMTOR1 LARS1 LIPT1 LRRC74A MBD3L5 MED1 MEPE MGST1 MGST2 MIEN1 MIS18A MMP12 MOB3B MREG MRPL22 MTAP MTCL3 NAA50 NDUFA10 NDUFB9 NTF3 OCIAD2 ODR4 OR11A1 OR1J1 OR4S2 OR51I2 PAX4 PDE6H PGD PI15 PIERCE1 PIGV POLR2J PPP1R7 PRG3 PRPF4 RAB19 RAB33B RAB9B RANBP1 RIC3 RIT1 RNF6 RPL12 RPL37A RPS12 RPS25 RPS27A SCTR SEC16B SELENOW SEPHS2 SF3B2 SFPQ SLC19A3 SLC1A7 SLC25A20 SLC39A7 SLC68A1 SMCO1 SMIM10 SPACA3 SRRM3 STAP1 SURF1 SYCE1 TAF8 TEX261 TEX264 TEX30 THPO TIGD1 TMEM100 TMEM126A TMEM244 TMEM31 TMEM45A TNNC1 TOR1AIP2 TPD52 TRIP13 TSLP TTC8 TWF1 UBE2E2 UBTD2 UQCRH UTP15 VASH2 ZFAND3 ZNF19 ZNF33B ZNF383 ZNF461 ZNF629
